Paper: PMC11115254
Gene lists read by software from the paper's tables and supplementary files (Rummagene). Names were converted to human gene symbols, whatever the organism studied; row order is not kept.

Column: pone.0298487.s001.docx-0-Genes
Genes (10): GAPDH, FGF7, CAT, SOD2, HMOX1, BCL2, CUL3, SOD1, BAX, KEAP1
